Paper: PMC9839876
Gene lists read by software from the paper's tables and supplementary files (Rummagene). Names were converted to human gene symbols, whatever the organism studied; row order is not kept.

Column: CTM2-13-e1166-s001.docx-0-Gene
Caption: was normalised to that of GAPDH and RNU6. Primer sequences are listed in Table **S1**  Supporting information  Click here for additional data file
Genes (6): CCND1, DDIT3, KAT6B, GAPDH, XBP1, DNAJB9
